Paper: PMC5632314
Source: Rummagene, which extracts columns of genes from supplementary tables. Genes are given as human symbols even where the study used another organism, and not in the table's order.

Column: evx186.nxml--Gene
Caption: genes for domestication (see below), including TBX19, AHR, MSTN, P2RY1, MARCH1, OR11L1, and OR14A16 (**table 1**)  Seven Promising Candidate Genes with Strong Signatures of Selection and Their Associated Phenotypes and GO TermsTBX19AHRMSTNP2RY1OR14A16OR11L1MARCH1
Genes (7): MARCHF1, P2RY1, AHR, OR14A16, MSTN, TBX19, OR11L1
